Source: Rummagene, which extracts columns of genes from supplementary tables. Genes are given as human symbols even where the study used another organism, and not in the table's order.

Genes (205): PCDH1 OPTN NEDD9 S100A14 EMILIN2 OCIAD2 TPPP3 PKP3 CDK6 KRT19 CDH1 AP1G2 UNC13D KRT16 UPK1B PYGL CD40 UPP1 STXBP6 KRT34 OLFML3 PDLIM1 C19orf33 ADGRG1 TUBA3D A2ML1 TRIM29 MAOB ITGB4 KHNYN LYRM7 EZR SPRR1B CLIC3 FMNL2 PDZK1 DENND2D KRT78 PROM2 SLC2A1 REEP6 S100A10 BAIAP2L1 GALNT3 PPP1R14C PTGES AMPD3 SETX LAD1 SLC27A6 VGLL1 GNA15 GYG1 IGF2 COL17A1 RNASET2 F3 MAOA ANXA4 SACK1B SLK CDKN3 OR6N2 MUC16 ARHGEF16 S100A6 S100A3 PPL KRT5 CELSR2 NPC2 RNF170 GRHL2 CEP89 PGRMC2 PKP1 SERPINB5 ANXA3 LLGL2 KRT72 CD59 HIP1R CRIP1 ZNF185 PLCD1 PTPN6 KRT17 SLC5A6 CAB39 CRYBG2 AP1M2 DYSF EPS8L2 MAP7 NIPAL1 F11R ADIRF MTSS2 ARHGEF10L PRSS23 DSG2 LCP1 PRR15 RRAD KRT77 ISCA2 LYPD3 THAP12 MELTF PSAP MAP2 LRATD2 BAIAP2 TES KRT13 ABAT S100A2 KRT14 POF1B ITGA6 TNS4 TMEM40 CST6 LAMC2 PIP4K2C LAMA3 VAMP8 LGALS3 CAPG VTCN1 AIF1L KLC3 CAV1 EVPL PKP2 PODXL AGR2 IRF6 ESRP1 MYH14 KIAA1671 KRT8 ANXA8 FERMT1 SLC22A31 JUP ESRP2 PCDHA11 FLNB KRT18 LAMB3 CDS1 SLITRK6 MPZL2 CKMT1A SCEL DGKA SPINT2 MB GSN SFN DDX59 IGFBP3 S100A11 L1TD1 FAM184B C1orf116 ANXA8L1 RPS6KA1 ITGA2 STARD10 EPHA1 GLCCI1 MAP3K6 ARHGEF5 SERPINB2 SLC44A2 CDA ETHE1 VWA5A PRKCZ S100A4 TP53I3 TJP2 IVL OTC DAPP1 TFAP2A ITGB6 GABRP TPD52 TACSTD2 TGM2 VWA3A CNKSR1 KRT7 ELMO3 COL7A1 CRABP2 CAPS DSP HES7 KRT6A DSC2 ARHGDIB
Column: 41598_2024_79063_MOESM1_ESM.docx-0-Gene_Name

Genes (224): IKBIP ABTB3 AKAP5 MYO10 OR4C16 COL6A2 MSRB2 HRH1 TFPI2 SERPINH1 POSTN LIMCH1 ABITRAM RCN3 VCAN SYNPO KHDRBS3 PDGFRA ZNF703 FADS2 MAN1A1 SLC9A7 PDLIM3 RTN1 PRKAR1B COL1A2 PKN1 ICAM1 CALD1 MMP2 AGPAT3 TRNAU1AP PRKCA COL11A1 SLC39A10 LPXN CBS CSRP1 ZNF516 SYNM IFI16 HSPA12A GPSM1 TXNRD1 PLIN2 SYNPO2 GPT2 LDB1 RCN1 EPS8 BRPF3 AASS MVP GSTM2 LGALS1 CAMK1 SNCA GK TNS1 DOCK10 RUNX2 LOX SELENOM SEPTIN6 FAM111B ITGB3 PAPSS2 GNG2 MARCKSL1 ACTG1 ECI2 STK39 FATE1 MAP1A JMJD6 AKAP12 F2 BASP1 COL18A1 DDR2 TLN1 LOXL2 LIMS4 ZMYND15 HMGA2 ANK2 RUNX3 VIM CLEC11A DCBLD2 PRKG1 NEGR1 PITX2 FMNL3 PRKAR2B ITGA4 COL3A1 ANPEP ALDH2 NES TRPV2 GFPT2 BAG2 CCDC88A CDH11 APOA1 CAP2 DOK1 TIMP1 ITIH4 CDC42EP3 FST PTPRK CTHRC1 APOD CMTM6 CCN2 NOL4L RAB3B CENPV MMP14 C4A PKIA CNRIP1 EDRF1 APOA2 PHLDA2 ITGA5 POTEF PF4 NFIC JAM3 THY1 WLS COL1A1 SAMHD1 HSPB6 ZC3HAV1 CASP9 ABCC4 RHOJ BCL3 CLIP2 NNMT FHL3 AMD1 UCHL1 ANXA6 SULF1 COL5A2 MRC2 VASN TMEM272 TRUB1 CLMP SERPINE1 VAT1L COL6A1 COL6A3 NIBAN1 HPX SPOCK1 NRP1 CPNE2 MSRB3 TAGLN PTX3 SPHK1 SYT1 ANTXR2 APOB SMARCD3 SIRPA CEBPB BGN RFLNA LYSMD2 SERPINB9 NEXN ALDH1L2 A2M HMOX1 TMEM200A OTUD7A TGFB1I1 ACLY PRRX1 STAR AFF4 DOP1B DMXL1 CREB3L1 GREM1 PHLDB1 FKBP14 RBPMS CSPG4 CEP170 MMP11 TRIM22 CSRP2 HDHD2 NRP2 CNN2 GBP1 CDH2 MYL9 CLDN11 PCOLCE SLC34A3 TPST1 ENG FSD1 TF PLOD2 CD44 CNN1 PLAUR MAP1B MT1A LRCH2 TMOD2 TNS2 CCDC185
Column: 41598_2024_79063_MOESM1_ESM.docx-1-Gene_Name

Paper: PMC11564572
